Paper: PMC7516299
Gene lists read by software from the paper's tables and supplementary files (Rummagene). Names were converted to human gene symbols, whatever the organism studied; row order is not kept.

Column: mmc2.xlsx-Enriched_in_Fasnall-T_Gene_names
Caption: remained, 40 of which were overlapping with interactors from arsenite-treated group (Figure 1I and **Table S1**)  Table S1. PABPC1 BioID Proteomics Results in Fasnall and Arsenite Conditions, Related to Figure 1
Genes (194): DYNC1H1, RPL27, GNL3, BCLAF1, RPL34, ACIN1, FAU, SURF6, HNRNPLL, PPIG, PRPF40A, SART1, RPL36, BOP1, SLC25A3, BMS1, RPL19, RPS14, RPS17, ZCCHC17, DDX10, RPS11, H2BC26, RPL18, PRKDC, BUD13, FBL, KPNA2, SNRPD2, U2SURP, RSL1D1, RPL29, DDX52, DDX18, RPL14, TRAP1, LRRCC1, ESF1, H1-2, RPL28, DHX15, ZC3H13, RRP15, PHF6, DHX40, RPL22, MCM7, TCP1, DDX21, TAF2, PDCD11, AP3D1, RPS16, DNTTIP2, NOC3L, KHDRBS1, PRDX1, RPL13, RPS26, FTSJ3, RAN, PINX1, DHX37, NOP2, VDAC2, TMA16, RRP12, RRP1, HEATR1, HEATR3, MYBBP1A, MCM6, PARP1, U2AF1, PGAM5, SLC25A11, MAGEB2, RPS20, GTF3C5, DAXX, POLR2A, IRS4, TTF1, ATAD5, ABCF1, SRP14, LARP1, TUFM, ELAVL1, RPL37A, NOP56, NSD2, UBE2V1, XRCC6, NOP16, NOL6, SON, CCT4, SRPK1, RPL6, MCM2, H1-0, HMGXB4, POLR1E, DKC1, BUB3, RPS25, CEBPZ, HNRNPM, NAT10, NOP53, GNL2, H1-3, RPL15, RPL4, HSP90AB1, H1-10, NIFK, PBRM1, SUPT16H, HP1BP3, NPM3, RPL23, TCOF1, CCDC59, LYAR, RPL9, KNOP1, AHCTF1, DDX17, EIF5B, TRIP12, PES1, RPS8, NUP205, RPL21, SRRM1, RPS4X, RPS9, RPL11, RPL38, POP1, RPS19BP1, DHX9, DDX27, RBBP6, PRP4K, REXO4, RSBN1L, RPS6, SRBD1, NSUN2, C1orf35, SRSF7, RPL32, EBNA1BP2, ABCE1, RPS3A, RPF2, UTP14A, LUC7L2, BLM, DEK, SDAD1, H1-4, GTPBP4, BAZ1B, XPC, RPS3, PAK1IP1, TSR1, TOP1, DDX56, CCDC86, SND1, DHX30, RPL8, NOP58, SLC25A5, AP2M1, CCT6A, RABL6, RPL18A, RCC2, RPS7, NOB1, MACROH2A1, RRP1B, RPL35, IGF2BP1, XRCC5, DDX24, BPTF, RPL7

Column: mmc2.xlsx-SGs-T_Gene_names
Genes (83): RPL30, NIFK, DHX30, RPS19BP1, U2AF1, KPNA2, MCM2, PINX1, GTF3C5, BAZ1B, SFSWAP, SRBD1, HMGXB4, PKN2, NOL6, AP2M1, YARS1, TRAP1, DHX40, DYNC1H1, ATAD5, DDX10, NOL10, POLR2A, AHCY, RPF2, TTF1, BUD13, HEATR3, TCP1, RPS7, PES1, H1-10, NSUN2, CCDC59, VDAC2, DAXX, TRIM28, H2BC26, TAF2, APRT, SRP68, DEK, DKC1, RCC2, LCOR, REXO4, SRSF7, SLC25A11, FASN, TCOF1, PAK1IP1, RRP1, POLR2B, ACIN1, RBM34, POLR1E, NSD2, ABCE1, MCM6, NUP205, ABCF1, NOP2, SND1, PBRM1, PDCD11, NPM3, NOP53, ELAVL1, RRP15, HNRNPM, RABL6, CAND1, XRCC6, DHX9, PPIG, HEATR1, TRIP12, MAGEB2, PRKDC, PRDX1, ETF1, CEBPZ
